Source: Rummagene, which extracts columns of genes from supplementary tables. Genes are given as human symbols even where the study used another organism, and not in the table's order.

Genes (10): MTHFR OPRM1 OPRK1 DBH SLC6A3 COMT HTR2A DRD4 GABRG2 DRD1
Column: pgpm-10-187.nxml--Gene
Caption: 11 different SNPs that have been implicated in opioid abuse, misuse, dependence, or addiction (**Table 2**)  Proove Opioid Risk test panel markersCOMTDBHDRD1ANKK1/DRD2DRD4DATGABRG2OPRK1MTHFROPRM1HTR2A

Paper: PMC5441670
